Paper: PMC4773530
Gene lists read by software from the paper's tables and supplementary files (Rummagene). Names were converted to human gene symbols, whatever the organism studied; row order is not kept.

Column: BMRI2016-9672082.nxml--Clusters
Caption: in tears from left and right eyes. The whole array map is displayed in **Table 2**  The complete list of 60 capture antibodies is reported, as spotted onto each subarray (see Figure 2)IL-6TIMP-1IL-34VEGFNEG
Genes (12): ADAM17 BDNF CCL23 ICAM2 IL15 IL1A IL21 KITLG MMP1 MMP2 NCAM1 NTF4
